Paper: PMC5701543
Source: Rummagene, which extracts columns of genes from supplementary tables. Genes are given as human symbols even where the study used another organism, and not in the table's order.

Column: peerj-05-4042-s006.xlsx-Table_S8-Supplementary_Table_S8_Four_topological_feature_values_of_key_targets_in_TB-compositive_compound-putative_target-known_therapeutic_target_network
Caption: ‘Closeness’ > 0.0034, and ‘K core’ > 8.0000 were defined as the key targets (**Table S8**)  Four topological feature values of key targets in the TB-composite compound-putative target-known therapeutic target network  Click here for additional data file
Genes (28): ABL1, AKT2, BCR, CHUK, HIF1A, IFNG, IKBKB, IL13, IL1B, INS, IRS1, IRS2, JUN, KIT, LYN, MMP2, MMP9, NOS2, NOS3, PPARA, PPARG, PPP2CA, PRKCA, RAF1, SRC, TNF, VCAM1, VEGFA

Column: peerj-05-4042-s002.xlsx-Table_S2_T2D-Supplementary_Table_S2_Known_therapeutic_targets_for_Type_II_diabetes
Caption: HL, respectively. Detailed information on the therapeutic targets of the diseases is provided in **Tables S2**  Supplementary Tables 2, 3, and 4Supplementary Table S2: Known therapeutic targets for Type II diabetes.Supplementary Table S3: Known therapeutic targets for hypertension.Supplementary Table S4: Known therapeutic targets for hyperlipidemia  Click here for additional data file
Genes (57): ABCA1, ABCB11, ABCC8, ABCC9, ACSL4, AKT2, CDKAL1, CFTR, CHRNA2, CHRNA3, CHRNA4, CHRNA7, CHRNB2, CHRNB4, CPT1A, CYBB, ENPP1, GAA, GANAB, GANC, GCGR, GCK, GPD2, GRIN3A, HMGA1, HNF1A, HNF1B, HNF4A, IGF2BP2, IRS1, IRS2, KCNJ1, KCNJ11, KCNJ5, KCNJ8, KCNN4, LIPC, MAPK8IP1, MGAM, MTNR1B, NEUROD1, OPRD1, OPRK1, OPRM1, PAX4, PDX1, PGRMC1, PPARG, PTPN1, RETN, SIGMAR1, SLC2A2, SLC30A8, SLC6A2, SLC6A4, TCF7L2, WFS1

Column: peerj-05-4042-s002.xlsx-Table_S3_HT-Supplementary_Table_S3_Known_therapeutic_targets_for_hypertension
Genes (269): ABAT, ABL1, ACE, ACE2, ACHE, ADD1, ADORA1, ADORA2A, ADRA1A, ADRA1B, ADRA1D, ADRA2A, ADRA2B, ADRA2C, ADRB1, ADRB2, ADRB3, AGT, AGTR1, AGTR2, AKR1C3, ANXA1, AOC1, AOC3, AR, ASIC1, ASIC2, ATP1A1, ATP1B1, B2M, BCL2, BCR, BRAF, CA1, CA12, CA2, CA4, CA5A, CA7, CA9, CACNA1A, CACNA1B, CACNA1C, CACNA1D, CACNA1F, CACNA1G, CACNA1H, CACNA1I, CACNA1S, CACNA2D1, CACNA2D2, CACNA2D3, CACNB1, CACNB2, CACNB3, CACNB4, CACNG1, CALM1, CALM2, CALM3, CES1, CFTR, CHRM1, CHRM2, CHRM3, CHRM4, CHRM5, CHRNA10, CHRNA2, CHRNA3, CHRNB4, CPT1A, CPT2, CRAT, CROT, CYP11B2, CYP27B1, CYP3A5, DDC, DDR2, DRD1, DRD2, DRD5, ECE1, EDNRA, EDNRB, EPHA2, FABP2, FGFR1, FGFR2, FGFR3, FGFR4, FKBP1A, FLT1, FLT3, FLT4, FRK, FXYD2, GABRA1, GABRA2, GABRA3, GABRA4, GABRA5, GABRA6, GABRB1, GABRB2, GABRB3, GABRD, GABRE, GABRG1, GABRG2, GABRG3, GABRP, GABRQ, GAD2, GJA1, GNB3, GNRHR, GPT, GPT2, GRIN1, GRIN2A, GRIN2B, GRIN2C, GRIN2D, GRIN3A, GRIN3B, GSTP1, GUCY1A2, HIF1A, HRH1, HRH2, HRH3, HRH4, HSD11B1, HTR1A, HTR1B, HTR1D, HTR1E, HTR1F, HTR2A, HTR2B, HTR2C, HTR3A, HTR3B, HTR3C, HTR3D, HTR3E, HTR4, HTR6, HTR7, IL6R, JUN, KCNA1, KCND2, KCND3, KCNE1, KCNH2, KCNH6, KCNH7, KCNJ1, KCNJ11, KCNMA1, KCNQ1, KCNQ2, KCNQ3, KDR, KIT, LCK, LTA4H, LYN, MAOA, MAOB, MAPK11, MMP2, MMP9, MPO, NDUFC2, NISCH, NOS2, NOS3, NPPB, NPR1, NR0B1, NR3C1, NR3C2, NTRK1, NTRK2, OPRD1, OPRK1, OPRM1, P2RY12, P4HA1, PADI4, PAH, PDE11A, PDE1A, PDE1B, PDE4A, PDE4B, PDE4C, PDE4D, PDE5A, PDE6G, PDE6H, PDGFRA, PDGFRB, PDXK, PGF, PGR, PGRMC1, PLAT, PLAU, PPARA, PPARD, PPARG, PTGER1, PTGER3, PTGFR, PTGIR, PTGIS, PTGS1, PTGS2, RAF1, REN, RET, RGS5, SCN10A, SCN11A, SCN5A, SCNN1A, SCNN1B, SCNN1D, SCNN1G, SELE, SHBG, SIGMAR1, SLC12A1, SLC12A2, SLC12A3, SLC18A1, SLC18A2, SLC22A4, SLC22A5, SLC25A20, SLC25A29, SLC6A2, SLC6A3, SLC6A4, SLC9A1, SLCO2B1, SMO, SMPD1, SRC, SRD5A1, SRD5A2, SRD5A3, TAAR1, TEK, THBD, TNF, TNNC1, TNNC2, TRDMT1, VCAM1, VDR, VEGFA, VEGFB, XDH

Column: peerj-05-4042-s002.xlsx-Table_S4_HL-Supplementary_Table_S4_Known_therapeutic_targets_for_hyperlipidemia
Genes (20): ABCA1, APOA2, APOA5, APOC2, EPHX2, GHR, GHRHR, HCAR2, HCAR3, ITIH4, LDLR, LPL, MMP20, NNMT, PPARA, PPP1R17, QPRT, SLC6A2, SLC6A3, SLC6A4

Column: peerj-05-4042-s004.xlsx-Table_S6-Supplementary_Table_S6_Prediction_of_putative_targets_for_compositive_compounds_Fagopyrum_tataricum
Caption: predicted by BATMAN-TCM, 97 putative targets of the 20 ingredients of TB were identified (**Table S6**)  Supplementary Table 6: Prediction of putative targets for composite compounds of Fagopyrum tataricum  Click here for additional data file
Genes (97): ABCA1, ABCG1, ABHD5, ADIPOQ, AKR1B10, AKR1C1, AKR1C2, AKR1C3, AKR1C4, ALOX15, ALOX15B, ALOX5, ALOX5AP, ANAPC2, ANXA1, APOA2, ATP5F1A, ATP5F1B, ATP5F1C, AVP, AVPR1A, BDKRB2, CCM2L, CDC20, CHUK, COL1A1, CPLX2, DDC, DGKA, DHDH, DNAJA3, FABP3, FNDC5, HCK, HEG1, HIBCH, HSD17B2, IFNG, IKBKB, IKBKE, IL13, IL1B, INS, ITGAV, ITGB3, MAPK9, MECOM, METRNL, MPO, NAMPT, NAPRT, NCKAP1L, NDRG2, NEUROD2, NR1D1, NR1H2, NR1H3, NR1I2, OSBPL8, OXER1, PAWR, PIK3CG, PIM1, PLA2G2E, PNPLA2, PPARA, PPARG, PPP2CA, PPP2CB, PRDM16, PRKCA, PRKCB, PTGIS, PTGS1, PTGS2, PTPN2, RGCC, ROCK1, ROCK2, S100A8, S100A9, SEC14L2, SEC14L3, SEC14L4, SERPINB7, SERPINE1, SLC6A4, SNCA, STK17B, STX3, TNF, TOP2A, TPMT, TUBA4A, TUBB, UGT3A1, WNT11

Column: peerj-05-4042-s009.xlsx-Table_S11-Supplementary_Table_S11_Detailed_docking_information_on_key_targets_and_composite_compounds; peerj-05-4042-s010.xlsx-Table_S12-Supplementary_Table_S12_Four_topological_feature_values_of_targets_in_target-compositive_compounds_network
Caption: results. Among these results, JUN received the highest score of 170.967 with chemical UNPD51223 (**Table S11**)  Detailed docking information on key targets and composite compounds  Click here for additional data file
Genes (21): AKT2, BCR, HIF1A, IFNG, IKBKB, IL13, IL1B, INS, IRS2, JUN, KIT, LYN, NOS2, NOS3, PPARA, PPARG, PPP2CA, PRKCA, SRC, TNF, VCAM1

Column: peerj-05-4042-s005.xlsx-Table_S7-Supplementary_Table_S7_Overlap_of_significantly_targets_in_PT_T2D_HT_and_HL
Caption: HL; and SLC6A4 (Sodium-dependent serotonin transporter) was shared by PT, T2D, HT, and HL (**Table S7**)  Overlap of significant targets in PT, T2D, HT, and HL  Click here for additional data file
Genes (28): ABCA1, AKR1C3, ANXA1, APOA2, CFTR, CHRNA2, CHRNA3, CHRNB4, CPT1A, DDC, GRIN3A, KCNJ1, KCNJ11, MPO, OPRD1, OPRK1, OPRM1, PGRMC1, PPARA, PPARG, PTGIS, PTGS1, PTGS2, SIGMAR1, SLC6A2, SLC6A3, SLC6A4, TNF
